Paper: PMC8948260 (part 2 of 2)
Gene lists read by software from the paper's tables and supplementary files (Rummagene). Names were converted to human gene symbols, whatever the organism studied; row order is not kept.

Column: 41467_2022_29000_MOESM6_ESM.xlsx-Supplementary_Table_3-overlapped_genes
Caption: TBX**3**  Supplementary Data 3
Genes (76): ABCG2, ABI3BP, ADPRH, ANTXR2, APCDD1L, AREG, ARRDC4, ASB9, ASIC2, BIN1, C2orf69, CCL20, COL11A1, COL14A1, COL19A1, COXFA4L3, CSF2, CSMD3, CX3CL1, CXCL1, CXCL2, CXCL3, CXCL5, CXCL8, ELFN1, EPHA6, EREG, EXO5, F13A1, FAM86B1, FMN2, GAP43, GASK1B, GJA1, GOLGA8K, GPC4, HOXA13, ICAM3, IL7R, ILKAP, INKA1, ITGB6, KRTAP2-3, LAMC2, LRRN2, MOB3B, MYL9, NDUFAF4, NRG1, OVOL1, PAPSS2, PDE3B, PKP1, PLA2G4F, POU3F2, PPIF, RIN1, RPL22L1, SAMD5, SERF1A, SLC10A4, SLC7A11, SLITRK4, SOCS2, STEAP1, SYT16, TBX3, TFR2, TLR2, TRIM36, TUB, TXNIP, VANGL2, VXN, WNT10B, ZNF385B

Column: 41467_2022_29000_MOESM4_ESM.xlsx-Supplementary_Table_1-Human_DEGs
Caption: percentage of the jointly altered genes (Fig. 3b, Supplementary Fig. 3b and Supplementary Data **1**)  Supplementary Data 1
Genes (1578): A2ML1, A4GNT, AARSD1, ABCA12, ABCA6, ABCB1, ABCC9, ABCG2, ABHD12B, ABHD14B, ABHD15, ABI3BP, ABO, ABRACL, ACADS, ACE, ACER2, ACKR5, ACOD1, ACP5, ACSL6, ACSS3, ACTA1, ACTR1A, ACVR2B, ADA2, ADAM11, ADAMTS14, ADAMTS19, ADD1, ADGRD2, ADGRL1, ADGRL3, ADGRV1, ADH4, ADISSP, ADM5, ADPRH, ADPRHL1, ADRA2A, ADRB1, AEBP1, AFAP1L2, AFF2, AFG2B, AFP, AGMO, AGR2, AHRR, AIF1L, AIM2, AJAP1, AK3, AKR1B10, AKR1C2, AKR1C4, ALDH1A1, ALDH1L1, ALDH2, ALPK3, ALX1, AMBP, ANGPT1, ANGPTL3, ANK3, ANKH, ANKLE1, ANKRD20A1, ANKRD34B, ANKRD45, ANKRD60, ANKRD7, ANO2, ANO4, ANO5, ANO9, ANTXR2, ANXA10, ANXA2, ANXA8, AOC1, AP1M2, AP3S2, APAF1, APCDD1, APCDD1L, APOA5, APOL6, AQP3, ARC, AREG, ARHGAP25, ARHGAP28, ARHGAP44, ARHGAP9, ARHGEF37, ARID3A, ARL10, ARL13B, ARMCX5-GPRASP2, ARNT2, ARPIN-AP3S2, ARRDC4, ASAH2, ASAP3, ASB12, ASB9, ASCL2, ASIC2, ASIC5, ASMTL, ASPN, ASS1, ASTN1, ASXL3, ATG7, ATP13A2, ATP2B2, ATP2B4, ATP2C2, ATP5ME, ATP6AP1, ATP6V1G2, AURKC, AZU1, B3GAT2, B3GNT7, BAALC, BANK1, BARHL2, BBOX1, BCAM, BCHE, BCL11A, BCL2L14, BDH2, BDNF, BEAN1, BEX1, BFSP1, BGLAP, BICDL2, BIN1, BLOC1S5, BMF, BMP10, BMP4, BNIPL, BOLA2, BOLA2B, BORCS8-MEF2B, BPIFB1, BRD3, BRINP1, BRME1, C10orf90, C11orf52, C11orf91, C16orf89, C1QL4, C1QTNF1, C1QTNF9, C1QTNF9B, C1R, C1orf116, C2, C20orf173, C2orf69, C2orf72, C3, C3orf18, C3orf49, C3orf80, C4A, C4B, C4B_2, C5orf46, C6orf15, C7orf57, C8A, CA7, CACNA1C, CACNB3, CACNG4, CADM1, CADM4, CALB2, CALHM6, CAMK2B, CAPG, CAPN2, CAPN5, CARD14, CATSPERT, CAV3, CCDC110, CCDC13, CCDC152, CCDC166, CCDC170, CCDC188, CCDC3, CCDC40, CCDC60, CCDC73, CCDC80, CCDC88B, CCDC92, CCL2, CCL20, CCL24, CCN1, CCN2, CCN4, CCNG2, CCNJL, CCNP, CCNYL1, CCR1, CCR10, CCT3, CD200, CD22, CD226, CD24, CD37, CD40, CD44, CD55, CD5L, CD69, CD70, CD8A, CDC25B, CDC6, CDH20, CDH3, CDH6, CDK5R2, CDK5RAP1, CDK6, CDKN1A, CDKN1C, CDKN3, CDRT15, CDS2, CEACAM1, CEACAM19, CEACAM5, CELF2, CELF3, CELF5, CFAP141, CFAP221, CFAP65, CFH, CFHR1, CFP, CGB1, CGB5, CGB8, CGNL1, CH25H, CHAC1, CHFR, CHI3L1, CHI3L2, CHMP7, CHODL, CHRM3, CHRNA1, CHRNA3, CHRNG, CHST1, CHST6, CHST9, CIDEA, CIDEB, CIMAP1D, CIMIP2B, CIROP, CKLF, CKLF-CMTM1, CKS2, CLDN2, CLDN20, CLDN22, CLEC18C, CLEC3B, CLEC4M, CLIC4, CLIP2, CLMB, CMA1, CMTR1, CNGA1, CNGB3, CNIH2, CNN1, CNR2, COL11A1, COL13A1, COL14A1, COL15A1, COL19A1, COL2A1, COL6A3, COL6A6, COL7A1, COL8A1, COMMD7, COQ8B, CORO1A, CORO7-PAM16, COX6B2, COXFA4L3, CP, CPA6, CPE, CPEB4, CR2, CRABP2, CRACR2A, CRB1, CRB2, CRB3, CREB3L2, CREG2, CRIP1, CRYBB3, CRYBG2, CSF1, CSF2, CSF2RA, CSGALNACT1, CSKMT, CSMD3, CSPG5, CST6, CTAGE8, CTAGE9, CTDSP1, CTNNBIP1, CTRB1, CTSH, CTTNBP2, CX3CL1, CXADR, CXCL1, CXCL2, CXCL3, CXCL5, CXCL6, CXCL8, CXCR5, CXXC5, CYB5R2, CYBRD1, CYP19A1, CYP1B1, CYP26B1, CYP2B6, CYP2E1, CYP3A7-CYP3A51P, DAB1, DAPK1, DAPP1, DAZL, DCHS2, DCLK2, DCN, DCP2, DDIT4, DDX43, DDX55, DDX60L, DEF6, DEFB109B, DEFB115, DEFB126, DEFB129, DEFB131B, DEFB132, DENND1B, DENND1C, DES, DGAT2, DHCR7, DHRS11, DHRS3, DIPK2A, DIXDC1, DKK2, DLGAP1, DLL1, DLL4, DLX4, DMBT1, DMKN, DMTN, DNAAF1, DNAH7, DNAJA4, DNAJC5, DNALI1, DNASE1L2, DOCK2, DOK7, DPYS, DQX1, DRD3, DSC2, DSEL, DTD1, DUOX2, DUSP3, DUSP4, DYNLRB1, DYNLRB2, DYNLT2, DZIP3, EBI3, EDAR, EDIL3, EDRF1, EEF1A2, EEIG1, EEIG2, EFCAB12, EFCAB6, EFCAB9, EFEMP1, EFHB, EFNB3, EGF, EGFL7, EGLN3, EGR3, EIF2B2, EIF6, ELAPOR2, ELFN1, ELK3, ELMOD1, ELOVL7, EMC3, EMID1, EML5, ENPP2, ENTREP2, EPAS1, EPCAM, EPHA4, EPHA6, EPHB2, EPHB3, EPN3, EPPK1, EPS8, ERCC5, ERCC6, EREG, ERGIC2, ERICH6, ERO1A, ESPN, ESPNL, ESRRB, ESYT3, ETNK1, ETNK2, ETS1, ETV1, EVX1, EXO5, EXOC3L4, EXTL2, F13A1, F5, FAAH2, FAHD2A, FAM131C, FAM133A, FAM13C, FAM151A, FAM156B, FAM167B, FAM174A, FAM184A, FAM25A, FAM25G, FAM43B, FAM81B, FAM86B1, FANCD2OS, FASLG, FAT2, FBLN2, FBLN5, FBXO40, FCHO1, FCRLA, FDCSP, FER1L5, FER1L6, FFAR4, FGD3, FGF22, FGF7, FGFBP1, FGFR1, FGFR3, FGFR4, FIBIN, FIGNL2, FILIP1, FKBP11, FLG, FLG2, FMN2, FMNL3, FOS, FOXD4L3, FOXD4L6, FOXE3, FOXG1, FOXP2, FOXRED2, FPR1, FREY1, FSBP, FSTL5, FUT2, FXYD3, FXYD6, FYB1, FZD1, FZD4, FZD6, GAB2, GABRA3, GABRG1, GAGE1, GAGE12E, GAGE12F, GAGE12G, GAGE12H, GAGE2A, GALNT10, GALNT11, GALNT15, GALNT4, GALNT5, GALNT9, GALNTL6, GAP43, GASK1B, GATA3, GATM, GBP2, GBP4, GBX1, GCDH, GCG, GCNT2, GDAP1L1, GDF5, GDF6, GDPD3, GET1-SH3BGR, GIP, GJA1, GJB2, GJB7, GJC2, GJE1, GLIPR1L2, GLRA2, GLRX2, GMNC, GNAL, GNAO1, GNG8, GOLGA6L1, GOLGA8B, GOLGA8H, GOLGA8K, GOLGA8O, GOLGA8R, GP1BB, GPAT2, GPC4, GPIHBP1, GPM6A, GPR141, GPR143, GPR160, GPR3, GPR35, GPR39, GPR4, GPR45, GPR65, GPR75-ASB3, GPR84, GPR88, GPSM1, GPX2, GRAMD1C, GRAP2, GRID2IP, GRIK2, GRIN2B, GRK5, GSDMC, GSTT2, GTF2F2, GTF2H2, GTPBP6, GUCY2D, GYPC, GYS2, H1-2, H2AC12, H2AC13, H2AC16, H2AC18, H2BC12, H2BC14, H3-7, H3C11, H4C11, H4C12, H4C14, H4C4, H4C8, HADHA, HAPLN2, HAS1, HCFC1R1, HECW1, HEG1, HEPHL1, HES4, HEXD, HEY2, HIGD1C, HINT3, HIRIP3, HLA-B, HLA-DRB5, HMCN1, HMGCR, HMGCS1, HNRNPLL, HORMAD2, HOXA1, HOXA10, HOXA13, HOXB2, HOXC11, HOXD8, HOXD9, HPGD, HPX, HR, HRK, HS1BP3, HS6ST3, HSD17B13, HSD17B3, HSD17B8, HSDL1, HSF4, HSPB6, HSPB9, HSPE1-MOB4, HTD2, HTN1, HTR2B, HYCC1, ICAM3, ID1, IDH2, IFI35, IFI44, IFITM1, IFITM10, IFITM2, IGF2, IGF2BP3, IGFBP4, IGFBP5, IGFL2, IGLON5, IGSF1, IGSF9, IK, IKZF2, IL10, IL12RB1, IL17RC, IL19, IL27RA, IL33R, IL36G, IL36RN, IL4, IL7R, ILKAP, IMPA2, INHBA, INKA1, INSL6, INSYN1, IQCJ-SCHIP1, IQCN, IRAK4, IRF8, IRGM, ITGA11, ITGB5, ITGB6, ITGB8, ITK, ITM2A, ITPKB, JAK3, JDP2, JPH3, JUN, JUND, KCND2, KCNG3, KCNH3, KCNH5, KCNJ12, KCNJ16, KCNJ2, KCNJ4, KCNJ5, KCNJ6, KCNK2, KCNK7, KCNMB2, KCNN3, KCNQ1, KCNQ3, KCNT2, KCTD10, KCTD4, KCTD6, KCTD7, KIAA0319, KIF16B, KIF26A, KIF27, KIRREL1, KLF12, KLHDC8B, KLHL35, KLK10, KLRG1, KMO, KNDC1, KPNA7, KRT13, KRT20, KRT23, KRT71, KRT86, KRTAP2-3, KRTAP3-1, LACC1, LAMA1, LAMA2, LAMA5, LAMC2, LANCL3, LAPTM5, LAT2, LCMT1, LCN1, LCN2, LCT, LDAH, LENEP, LFNG, LGALS4, LGR4, LGSN, LHFPL2, LHFPL4, LHPP, LHX1, LHX6, LHX9, LIN7C, LINGO2, LIPA, LIPC, LIPG, LMAN1, LMAN1L, LMOD2, LOC100996598, LOC102724877, LOC105369669, LOC105378947, LOC107984876, LOC107985149, LOC107987269, LOC112268119, LOC112268145, LOC112268186, LOC112268260, LONRF2, LOXL4, LPAR1, LPAR2, LPAR4, LPAR5, LRATD1, LRATD2, LRIG1, LRIG3, LRIT3, LRP12, LRRC19, LRRC2, LRRC47, LRRC63, LRRC70, LRRC8E, LRRC9, LRRK2, LRRN1, LRRN2, LRRN3, LRTM1, LSMEM2, LTBP1, LTBP4, LTC4S, LTK, LUM, LY6G5C, LY96, LYLDT1, MAB21L2, MAF, MAGEA6, MAGEB6, MAGEC1, MAGED4B, MAJIN, MAML2, MANSC4, MAOB, MAP1LC3B, MAP2, MAP3K19, MAPDA, MAPRE2, MARCKSL1, MARK1, MAST3, MATN1, MBLAC2, MCCD1, MCUB, MDGA1, MDH1B, MDK, MEF2C, MEFV, MEGF6, MERTK, METTL23, METTL25, MFAP2, MGAM, MGARP, MGST1, MGST2, MILR1, MKNK2, MLXIP, MLYCD, MMGT1, MMP1, MMP7, MN1, MOB3B, MOB4, MOV10L1, MPP7, MPZ, MR1, MRGPRF, MRM1, MROH2A, MSH4, MSLN, MSX1, MT1F, MTNR1B, MUC13, MUC2, MUC5AC, MUC5B, MUSK, MYB, MYBL1, MYCL, MYCN, MYH10, MYL9, MYLK4, MYO18A, MYOM1, MYPN, MYRIP, NAA11, NACC2, NALF2, NANOS1, NAPSA, NAT2, NATD1, NBPF20, NBPF8, NCMAP, NCR1, NDN, NDNF, NDUFAF4, NEBL, NECAB2, NEO1, NEURL1B, NEURL3, NFASC, NHLRC1, NID2, NIM1K, NINJ2, NIPAL3, NIPAL4, NIPSNAP3B, NKAIN1, NKD1, NME1-NME2, NME3, NMNAT2, NNMT, NOD2, NOX4, NOX5, NOXO1, NPIPA2, NPIPA8, NPIPB6, NPIPB9, NPNT, NPW, NR2E1, NR4A3, NR5A2, NRARP, NRBP2, NREP, NRG1, NRK, NT5C1B, NTRK2, NUCB1, NUP93, NUPR1, NUTM2B, NYNRIN, OCA2, OGDHL, OLFM2, OLFML3, OMD, OMP, OPLAH, OPN5, OPRK1, OR10A4, OR13D1, OR1J1, OR1J2, OR4F15, OSGIN1, OSR1, OSR2, OTOF, OTOGL, OTUB2, OTUD5, OTULINL, OVOL1, OXTR, P2RX3, P2RX5, P2RY8, PABIR3, PAGE1, PALLD, PAM16, PAPLN, PAPSS2, PAQR9, PARD6B, PARM1, PATE3, PBX3, PBXIP1, PCBP3, PCDH11X, PCDHA10, PCDHA13, PCDHB12, PCDHB9, PCDHGA3, PCDHGA9, PCIF1, PCP4, PCSK5, PCSK9, PCYOX1L, PDE3B, PDE6A, PDE6C, PDGFA, PDGFRB, PDGFRL, PDIA2, PDK4, PDSS2, PDZK1IP1, PEAK1, PEDS1-UBE2V1, PFKFB4, PGBD3, PGBD5, PGM5, PHEX, PHF20, PHF21B, PHGR1, PHYHD1, PIAS4, PIERCE1, PIF1, PIGR, PIK3AP1, PIK3R1, PIK3R5, PIP5K1B, PITPNM2, PITX2, PKDCC, PKDREJ, PKHD1L1, PKNOX2, PKP1, PLA2G10, PLA2G4B, PLA2G4F, PLAAT1, PLAAT2, PLAGL1, PLAT, PLB1, PLBD1, PLCL1, PLD4, PLEKHA4, PLEKHB1, PLEKHG4, PLEKHJ1, PLGLB1, PLK2, PLXNA2, PLXNA4, PMFBP1, PNP, PNPLA1, POC1B-GALNT4, PODXL, POMK, POU2AF1, POU3F1, POU3F2, PPARG, PPDPF, PPFIA2, PPIF, PPL, PPP1R14D, PPP1R1A, PPP1R1C, PRAM1, PRB2, PRB4, PRKCG, PRKCQ, PRMT6, PRMT8, PROKR2, PRPF39, PRPH2, PRR16, PRRT1, PRSS1, PRSS2, PRSS22, PRSS27, PRSS35, PSD3, PSG11, PSG6, PSG9, PSMA6, PSMB8, PSMB9, PTAFR, PTGFR, PTK2B, PTK7, PTPN14, PTPN6, PTPRC, PTPRQ, PTPRT, PYGM, RAB10, RAB28, RAB30, RAB36, RAB3C, RAB43, RAB44, RAB6B, RAD51AP2, RALGPS2, RANBP3L, RAPGEF3, RAPSN, RARG, RARRES2, RASD2, RASGEF1B, RASGRF1, RASGRP3, RASL10B, RBAK-RBAKDN, RBP2, RCBTB2, REEP1, REG4, REPS2, RET, REX1BD, RFPL3, RGL3, RGPD1, RGS6, RGS9, RHEX, RHOU, RHOV, RHPN1, RIBC2, RILP, RIMBP3, RIMBP3C, RIMS1, RIMS3, RIN1, RIOX1, RMI2, RND1, RNF113B, RNF133, RNF170, RNF175, RNF180, RNF208, RNF212, RNF224, ROBO2, RORB, ROS1, RP1L1, RPGRIP1, RPL17-C18orf32, RPL22L1, RPS10-NUDT3, RPS6KA2, RSPH1, RSPH10B2, RSPH14, RSPH6A, RSPO3, RTL3, RTL8B, RTN3, RTP4, RUBCNL, RUMY3, RUMY4, RUNDC3A, RYK, RYR2, S100A14, S100A3, S100A5, S100P, SAA1, SAA2, SACK1E, SACM1L, SAMD14, SAMD5, SAMD9, SAMTOR, SAP18, SBK1, SBSPON, SCARF2, SCG5, SCIMP, SCML2, SCN3B, SCO2, SCRG1, SCT, SCTR, SDC3, SDK1, SEBOX, SECTM1, SEL1L3, SELENBP1, SEMA3C, SEMA3E, SEMA3F, SEMA4A, SEMA4C, SERF1A, SERF1B, SERINC5, SERPINA1, SERPINC1, SESN2, SESN3, SEZ6L2, SFRP1, SGIP1, SGPL1, SGPP2, SH2D1A, SH2D2A, SH2D4B, SH3BGR, SH3GL2, SH3PXD2A, SHANK2, SHANK3, SHC4, SIGLEC9, SIPA1, SKAP1, SKOR1, SLAMF7, SLC10A4, SLC12A2, SLC14A1, SLC14A2, SLC15A1, SLC16A6, SLC16A9, SLC1A4, SLC22A23, SLC25A13, SLC25A29, SLC25A34, SLC26A7, SLC26A8, SLC2A3, SLC2A4, SLC2A5, SLC30A3, SLC35F4, SLC38A10, SLC39A8, SLC40A1, SLC44A3, SLC44A5, SLC45A3, SLC48A1, SLC4A4, SLC5A10, SLC5A4, SLC6A13, SLC6A4, SLC7A11, SLC7A2, SLC7A9, SLC9A3, SLC9B1, SLC9B2, SLCO4C1, SLFN12L, SLIT2, SLITRK4, SLX1A, SLX1B, SMCO3, SMIM10L2A, SMIM11, SMIM18, SMIM20, SMOC1, SMPX, SNCG, SNPH, SNRPB2, SNX15, SOAT1, SOAT2, SOBP, SOCS2, SOHLH2, SOSTDC1, SOWAHD, SOX10, SOX13, SOX30, SOX7, SP100, SPAAR, SPANXC, SPANXN1, SPANXN4, SPDYE17, SPDYE2B, SPEM1, SPIRE2, SPMAP2L, SPP1, SPRY1, SPTA1, SPTBN4, SPTLC3, SQOR, SRGAP2C, SRGAP3, SRL, SRPK3, SSH2, SSUH2, ST20-MTHFS, ST3GAL1, ST8SIA4, ST8SIA5, STAB1, STAT5A, STEAP1, STIMATE-MUSTN1, STXBP1, STXBP6, SULT1A1, SULT1C2, SVEP1, SYCE2, SYN2, SYNPO2, SYT12, SYT16, SYTL2, TAL2, TAMALIN, TAPBP, TAS2R31, TAS2R4, TASP1, TBC1D16, TBC1D22A, TBC1D3F, TBC1D3L, TBC1D9, TBR1, TBX20, TBX3, TCAP, TCEANC, TCHH, TCN2, TCP11L2, TECTA, TEKT2, TENM1, TENT5A, TERB1, TEX19, TEX46, TFAP2E, TFEC, TFR2, TGFB2, TGFBR3, TGM2, THAP1, THBS1, THPO, THRB, TICAM2, TIGD4, TIGIT, TJP3, TLCD3B, TLR2, TLX2, TM4SF19, TMC1, TMC4, TMED7-TICAM2, TMEM100, TMEM101, TMEM150A, TMEM163, TMEM178B, TMEM182, TMEM216, TMEM229B, TMEM231, TMEM233, TMEM253, TMEM256, TMEM26, TMEM272, TMEM45B, TMEM47, TMEM60, TMEM65, TMPRSS15, TMPRSS2, TNC, TNFAIP2, TNFAIP6, TNFRSF1B, TNFSF9, TNIP3, TNK1, TNS1, TOX2, TPTE, TPTEP2-CSNK1E, TRERF1, TRIM29, TRIM31, TRIM36, TRPC4, TRPC6, TRPC7, TRPM3, TSLP, TSPAN1, TSPAN12, TSPAN13, TSPOAP1, TSPYL1, TTC19, TTC29, TTC9B, TTLL9, TUB, TVP23C-CDRT4, TXNIP, TYW1, U2AF1, UBE2D1, UBE2L6, UBE2V1, UCN2, UGT3A2, UNC13A, UNC5B, UPK3BL1, UPP2, URGCP-MRPS24, USH2A, USP12, USP2, USP6, UTP14A, UXS1, VAMP8, VANGL1, VANGL2, VAX2, VCAM1, VGLL4, VILL, VMA21, VPS25, VPS26A, VSNL1, VTN, VWA3B, VWA5B2, VWCE, VXN, WARS2, WBP1L, WDR82, WDR93, WIPF3, WNT10B, WNT5A, WNT5B, WNT7B, WWC2, XIRP2, YIPF4, YIPF7, ZBBX, ZBED3, ZBED6, ZBTB10, ZBTB32, ZBTB42, ZC2HC1B, ZFP14, ZFPM1, ZIC2, ZMAT4, ZMAT5, ZNF10, ZNF140, ZNF141, ZNF160, ZNF254, ZNF354C, ZNF385B, ZNF43, ZNF431, ZNF462, ZNF486, ZNF491, ZNF518A, ZNF521, ZNF525, ZNF529, ZNF567, ZNF569, ZNF570, ZNF580, ZNF607, ZNF611, ZNF618, ZNF682, ZNF709, ZNF75A, ZNF80, ZNF816, ZNF816-ZNF321P, ZNF843, ZNF845, ZNF878, ZNF91, ZP1, ZSCAN26

Column: 41467_2022_29000_MOESM4_ESM.xlsx-Supplementary_Table_1-overlapped_genes
Caption: percentage of the jointly altered genes (Fig. 3b, Supplementary Fig. 3b and Supplementary Data **1**)  Supplementary Data 1
Genes (191): ABCA6, ACP5, ACTA1, ALPK3, ANXA2, ANXA8, APCDD1, AQP3, AREG, ARHGEF37, ASAP3, ASB9, ASIC2, ASS1, B3GAT2, B3GNT7, BEAN1, BFSP1, BMP4, BPIFB1, BRINP1, C1QL4, CADM4, CAPN5, CAV3, CCDC170, CCDC3, CCDC60, CCDC88B, CCL20, CCN4, CD44, CD55, CD5L, CDH6, CDKN1C, CH25H, CHODL, CHST9, COL2A1, CP, CRABP2, CSF2, CSPG5, CTTNBP2, CXCL1, CXCL2, CXCL3, DAPK1, DES, DHRS3, DLGAP1, DMTN, DNASE1L2, DUSP4, EBI3, EGLN3, EGR3, ELK3, ENTREP2, EREG, ESPN, ETNK2, ETV1, FAT2, FBXO40, FER1L6, FFAR4, FGFR4, FOXG1, FOXP2, FPR1, FXYD3, GCNT2, GJA1, GPR88, GPSM1, GRIN2B, HAPLN2, HAS1, HMCN1, HPGD, IFI44, IGSF1, INHBA, KCND2, KCNH3, KCNJ2, KCNQ1, KCNT2, KIF27, KLRG1, KRT20, LCN2, LGR4, LMAN1L, LRRC19, LRRC63, LRRK2, LRRN2, LTBP4, MARK1, MATN1, MGARP, MGST2, MMP7, MSH4, MSLN, MUC5AC, MUC5B, MYB, MYOM1, NCMAP, NID2, NKD1, NMNAT2, NPNT, NRK, NUPR1, OGDHL, OMP, OTUB2, OXTR, P2RX3, PAPLN, PAPSS2, PCSK9, PDGFRL, PDZK1IP1, PIGR, PIK3AP1, PKDCC, PKP1, PLAT, PLCL1, PNP, PNPLA1, PODXL, PPP1R1A, PRR16, PRRT1, PRSS2, PRSS22, RAB3C, RAB44, RAPGEF3, RHPN1, RORB, ROS1, RTP4, S100A14, SCIMP, SDK1, SEMA3C, SERINC5, SESN2, SHC4, SKAP1, SLC12A2, SLC15A1, SLC26A7, SLC44A3, SLC4A4, SLC7A11, SLC9B1, SLIT2, SMOC1, SOAT2, SPP1, SPTBN4, SRGAP3, STEAP1, SYNPO2, SYTL2, TCAP, TFEC, TGM2, THRB, TIGIT, TMEM47, TNC, TNFAIP6, TNFSF9, TNIP3, TOX2, TRIM29, TTLL9, UBE2L6, XIRP2, ZFPM1, ZMAT4
